Paper: PMC11221142
Gene lists read by software from the paper's tables and supplementary files (Rummagene). Names were converted to human gene symbols, whatever the organism studied; row order is not kept.

Column: 12889_2024_19259_MOESM2_ESM.docx-0-Search
Genes (13): RPS16, RPS5, RPS23, RPS19, RPS25, RPS13, RPS15, RPS24, RPS18, RPS17, RPS20, RPS21, PSMD1
